Paper: PMC11076998
Source: Rummagene, which extracts columns of genes from supplementary tables. Genes are given as human symbols even where the study used another organism, and not in the table's order.

Column: MOL2-18-1301-s002.xlsx-Sheet1-Table_S1_Cancer_susceptibility_gene_list
Genes (146): AXIN2 CDC73 RAD50 MAP2K2 CDKN2C PRF1 PRKAR1A AR MPL MRE11 MLH3 MITF WT1 PMS1 POLD1 GATA2 SMAD4 IKZF1 ERCC4 HRAS NF2 CDKN1A BAP1 PTCH1 NBN SBDS XPA ERCC2 CEBPA EXT1 FANCA CHEK1 SRY MET PMS2 ERCC1 PRSS1 SMAD3 PHOX2B PIK3CA EXT2 RUNX1 JAK2 VHL NF1 CDK12 FANCL NRAS STK11 BAK1 CDKN1B TSC2 PALB2 POLH PTPN11 TSHR POT1 ERBB2 RAD51D FLCN SDHA BUB1B MTOR RET TERT ATM MUTYH SMARCA4 BARD1 SMARCB1 DENND1A ALK GATA1 FANCC SDHC MAP2K1 CDH1 BLM RB1 FANCE SDHB BTK WRN WAS EGFR BRCA1 CDKN2A MSH2 HNF1A ASXL1 LMO1 TP53 FANCF MLH1 CDKN2B SUFU APC BRIP1 IGF2 RAD51 CHEK2 RNF43 FANCG RAF1 TSC1 MYCL HNF1B RAD51C PDGFRA STAT3 EPCAM SDHD CDK4 MSH6 MED12 SETBP1 LHCGR CYLD KLLN TMEM127 MAX FH RECQL4 CDKN1C PTEN FANCD2 IDH1 ARID1A ERCC3 KIT ERCC5 XPC DICER1 PAX5 PDE11A MYD88 ALDH2 ATR TGFBR2 BRAF CBL MEN1 ADH1B KRAS POLE BRCA2

Column: MOL2-18-1301-s001.xlsx-Sheet1-Table_S2_Germline_P_LP_mutation_frequency_of_cancer_susceptibility_genes
Genes (87): GATA2 MUTYH TSHR RAF1 BRAF CYLD PTEN ERBB2 KIT SMAD3 FANCD2 ERCC3 BRCA1 KRAS MLH1 SDHC BLM FANCG FANCA BRIP1 EXT2 BUB1B POLE NF1 BARD1 APC EXT1 MLH3 HNF1A PMS2 PALB2 NBN TSC2 ATM SMAD4 RAD51 SBDS PDGFRA LHCGR FLCN TP53 MAP2K2 FANCL MPL TSC1 RNF43 TGFBR2 PIK3CA FANCC PRSS1 RECQL4 DICER1 CDKN1B STK11 AR CDH1 EPCAM MSH2 ERCC5 BAP1 POLD1 XPA CDC73 SDHA POLH MET ERCC2 FANCF FH CDKN2A PTPN11 NRAS WRN BTK JAK2 EGFR PRF1 MSH6 SDHB XPC RAD51D BRCA2 CHEK2 VHL RAD51C FANCE ERCC4
